Source: Rummagene, which extracts columns of genes from supplementary tables. Genes are given as human symbols even where the study used another organism, and not in the table's order.

Genes (5): MMP14, MMP2, MMP3, MMP9, TIMP1
Column: 12886_2015_Article_176.nxml--Unnamed_0
Caption: Retinal homogenates were loaded on 4–1**2**  Protocol and experimental details for Western blotting with MMP and TIMP-1 antibodies on retinal homogenatesMMP-2ab19167 (1:200) (ab2)MMP-3sc-6839-R (1:100) (ab4)MMP-9ab38898 (1:5000) (ab6)MT1-MMPRP-3 (1:5000) (ab8)TIMP-1

Paper: PMC4696081
